Paper: PMC11467414
Source: Rummagene, which extracts columns of genes from supplementary tables. Genes are given as human symbols even where the study used another organism, and not in the table's order.

Column: 41598_2024_Article_75221.nxml-Table_2-Closeness
Genes (19): ACTA1 ADH1A CAV3 CCK CKM COL2A1 ENO3 FN1 H4C11 IGF1 ITGA7 MB MUSK MYH3 MYOD1 MYOG SYNPO2L TNNT2 TNNT3

Column: 41598_2024_Article_75221.nxml-Table_2-Degree
Genes (20): ACTA1 ACTC1 ACTN3 ATP2A1 CASQ2 CAV3 CKM FN1 IGF1 MB MYH3 MYL11 MYOD1 MYOG SRL TNNI1 TNNI2 TNNT1 TNNT2 TNNT3

Column: 41598_2024_Article_75221.nxml-Table_2-Unnamed_7
Genes (19): ACTN3 ATP2A1 DES ENO3 H2AC11 H4C14 H4C6 KLHL41 MB MYH3 MYL11 MYL4 PDLIM3 TNNC1 TNNI1 TNNI2 TNNT1 TNNT2 TNNT3

Column: 41598_2024_Article_75221.nxml-Table_2-Unnamed_10
Genes (20): ACTA1 ACTC1 ACTN3 ATP2A1 CKM DES ENO3 MB MYH3 MYL11 MYL4 MYOD1 MYOG SRL TNNC1 TNNI1 TNNI2 TNNT1 TNNT2 TNNT3

Column: 41598_2024_Article_75221.nxml-Table_2-Unnamed_13
Genes (19): ACTA1 ACTC1 ACTN3 ATP2A1 CASQ2 CKM FN1 IGF1 MB MYL11 MYOD1 MYOG SRL SYNPO2L TNNC1 TNNI1 TNNT1 TNNT2 TNNT3
